Paper: PMC11005069
Gene lists read by software from the paper's tables and supplementary files (Rummagene). Names were converted to human gene symbols, whatever the organism studied; row order is not kept.

Column: tvst-13-4-9_s003.xlsx-Sheet1-Gene
Genes (361): F11, CD3G, KLKB1, ITGAL, DNAJB2, DDI2, LCAT, TRAF3, CSF1R, HGFAC, SPRED2, NPHS2, RPA2, PENK, MARS1, AKAP12, ITGA2, IL12RB2, SNX15, SELENOP, ITIH4, ADGRD1, NECTIN1, ITIH1, SERPINA5, PGR, PPM1B, C6orf58, CA8, XIAP, BLNK, SEMA3G, PF4, PLG, PI16, SERPINA3, SERPINI1, GLRX5, KDM3A, APOF, CPOX, GSR, CRISP3, DAND5, SHH, CD7, DBH, CTSE, YWHAQ, EDNRB, ACRV1, NRGN, GIPR, CFH, SFRP4, A1BG, MCEMP1, GIMAP7, RAP1A, CSF2RB, TGFBR1, RNASE4, TCN1, C1RL, PER3, TIPE2, PHYKPL, C3, ANXA1, GP5, GSN, BTD, NPHS1, NHLRC3, S100A13, MOCS2, DAAM1, AHSG, DGKA, PGLYRP2, WASL, DDX39A, LATS1, SCRIB, UNC5D, ESR1, CFP, STX7, PDZK1, PTP4A3, CEMIP2, JAM3, STX5, LGALS3BP, VEGFB, NDUFA5, SERPINA4, CFHR5, NEDD9, IL20RB, APOE, ADAMTS1, ACP1, CPA4, BAG4, UBXN1, FOXJ3, TSC1, ERP29, LYVE1, OLFM4, DTD1, FCN1, SELL, IL31RA, NUMB, SLITRK1, ATRN, CFHR2, ADAMTS4, ABO, TNFSF9, NXPH3, PALLD, ACHE, FGFR4, SNCA, DNAJB6, FN1, IGFL4, AFM, APOA4, ADD1, PIKFYVE, SSBP1, PRDX2, CHAD, SHBG, SUSD5, SERPINA1, IL31, ARHGAP45, BMP10, KLRF1, APOA2, ST13, PTGES2, APOD, ERMAP, C5, RICTOR, SYAP1, POF1B, VTI1A, CLEC3B, NAGPA, AKR7L, CEBPA, EPHA4, CFI, TP53I3, IDO1, C1R, TYRP1, CELSR2, MKI67, SPINK2, IL21R, B2M, CSF3R, CAT, PAXX, MXRA8, FGL1, ZNF174, DDX4, SERPINF1, SCGB3A1, GMPR2, DENR, FGF12, C8B, PTPN9, RALB, TSPYL1, PPBP, HIF1A, PON1, CD36, BCL2L15, RNF31, TOP2B, CSNK1D, REPS1, ASGR2, NHERF1, GAPDH, BCHE, SERPINF2, HEG1, PZP, C1orf56, CACYBP, PRKG1, APPL2, CCNE1, GAD2, SERPINA7, ST8SIA1, CFD, SERPINA6, PTRHD1, QSOX1, SIRT1, SOD3, HDAC8, HRG, STAT2, ZBP1, RIDA, SEMA6C, NEDD4L, RNF168, PROS1, IL36A, PRR4, LRG1, PINLYP, CPB2, GPI, TGOLN2, CRELD1, TREML1, TLR4, VASP, CD5L, ECM1, TERF1, C1QTNF5, BMPER, IL36G, CD72, GHR, PCBD1, GC, INSR, FGA, CFHR4, ADAM12, ALPI, NME1, COL5A1, LRIG3, RBPMS, NEXN, CSH1, MRPS16, MTDH, LZTFL1, DCTD, SPART, C7, APOL1, GCHFR, RABEP1, CLEC12A, CFB, SUMF1, ORM1, RELB, DBN1, CD226, C9, TF, DIPK2B, FGF20, THSD1, GNPDA2, MDH1, MST1, AMOT, TPD52L2, AFAP1, NAGA, F13B, ACYP1, AGT, ADH1B, BABAM1, CD300A, F10, F2, LMOD1, APOB, SMPD3, SAA4, PNLIP, LPA, ACE, C1QL2, PDE5A, PPL, PLCB1, VNN1, HMCN2, UROD, FGF16, BNIP3L, APOC1, TNFRSF17, CASP9, PRSS22, TXN, SDK2, YY1, PEPD, MFAP4, PGA4, MBL2, ANKMY2, POLR2A, RNASE6, KLK7, RNASE1, SERPIND1, TBCA, UBE2Z, SERPING1, CST1, FGF6, VAMP8, CLU, INHBB, MYOM3, APCS, PSMG4, GLI2, FOLH1, TLR1, F12, PSTPIP2, C1S, PRR5, NFAT5, EIF4E, EVI5, TTR, C1QTNF9, MRC1, GIT1, PDIA3, RLN2, HS6ST2, GLA, APOA1, SERPINC1, CR1, DAPK2, TPSG1, TP53BP1, CTBS
